Paper: PMC8168435
Source: Rummagene, which extracts columns of genes from supplementary tables. Genes are given as human symbols even where the study used another organism, and not in the table's order.

Column: fcell-09-648715.nxml--Primer_name
Caption: PreMix Kit (SYBR Green) (TIANGEN, China) and the specific primer pairs was listed in **Table 1**  RT-qPCR primer sequencesGAPDHABCA1ACTA2CD68LGALS3
Genes (5): ABCA1 ACTA2 CD68 GAPDH LGALS3
